Gene lists read by software from the paper's tables and supplementary files (Rummagene). Names were converted to human gene symbols, whatever the organism studied; row order is not kept.

Genes (80): BCOR ERG IRF2 FLI1 SMAD1 ELF1 FOS SOX2 EP300 RBPJ MYB BRD4 CBX2 AFF1 LYL1 CBFB CREBBP HDAC1 SUZ12 POLR2A RUNX3 KDM4A KDM1A NR2F2 TCF12 SIRT6 CTCF NCOR1 SMAD3 RUNX1 TCF3 POU5F1 CHD1 CEBPA NSD2 RUNX1T1 BCL6 GATA2 BACH2 IKZF1 SMC1A CBX8 SMC3 MED1 GFI1B KMT2A CEBPB FOXA2 MED21 CDK7 NCOR2 EGR2 TBP NANOG CDK9 MEIS1 MYH11 NOTCH1 KDM5B TP53 RBBP5 KDM5C HDAC2 GABPA SPI1 MAFK ETS1 SAP30 GATA1 ZNF143 TCF7L2 LMO2 PHF8 REST TAL1 FOSB NFE2 EZH2 SMARCA4 RNF2
Column: pcbi.1006940.s011.xlsx-Sheet1-antibody
Caption: permits cross-validation of the findings through pairwise overlap analyses. As evident from inspection of **S2 Table**  Overlap analysis of CNEs. Global overlap analysis of CNEs against multiple genomic features using LOLA reveals that they overlap with Nanog, Sox2 and POU5F1 binding regions.This table is the output of runLOLA algorithm sorted by FDR. All top hits include important factors associated with pluripotency. userSet: all CNEs conserved between human and chicken over 98% identity for more than 50 bp. collection: all elements in CODEX database. universe: all active DNase I hypersensitive sites.(XLSX)  Click here for additional data file

Paper: PMC6730951
